Gene lists read by software from the paper's tables and supplementary files (Rummagene). Names were converted to human gene symbols, whatever the organism studied; row order is not kept.

Genes (27): BRPF1, BRD7, TRIM33, PBRM1, BRD3, SMARCA2, BRD9, TAF1, BRPF3, BPTF, BRD2, CECR2, EP300, ATAD2B, TRIM24, SMARCA4, ATAD2, KAT2A, BRDT, KAT2B, TAF1L, BRWD1, BAZ2A, BRD1, BRD4, BAZ2B, CREBBP
Column: oc0c01550_si_007.xlsx-Table_S6_BROMOscan-Entrez_Gene_Symbol
Caption: oc0c01550_si_007.xlsx

Genes (13): F7, C4A, MSH5, DIO3, UBA7, C5, PRB3, CENPX, SEMA4D, GPANK1, ENPP3, C12orf57, C3
Column: oc0c01550_si_004.xlsx-IC50-well
Caption: oc0c01550_si_004.xlsx

Genes (267): MS4A6A, PIM1, JMJD1C, FLT3, AMBRA1, PDE4DIP, H2AC6, IKZF1, NFE2L2, H3C4, ATP11B, HSPA8, CHD2, TARP, FAM120B, HIPK3, NSMAF, ACTN2, AZU1, NUP210, MLLT1, IRF8, IRF2BP2, CHRFAM7A, PTMA, ESYT2, MRTFA, NBPF10, SLC44A1, MEF2C, ZNF217, CGAS, CISH, H3C10, BBX, MYRIP, UBTF, SLTM, LAT2, LAIR1, LYST, H4C12, UNC5C, HOXA11, ARID2, EXD3, AMD1, DRC8, RUNX2, SCAF11, GAB3, HNRNPA2B1, TASP1, FRG1, ZC3HAV1, NRIP1, ZNF804A, MYB, NUCB2, INTS4, CHST11, ATP10A, MBNL1, ARID1A, TOP2B, ANKRD28, REEP3, DYRK1A, MED13L, VMP1, TPTE, AHI1, SLC24A2, HNRNPU, H2AC13, KCMF1, DOCK8, LAMP5, H1-4, ERLIN1, KMT2E, H3C7, BCL2, TFDP2, LRR1, GLUL, ZBTB33, FUT4, SMIM3, ARHGEF6, PBX3, GTF2A1, ETV6, ABHD15, SATB2, CSMD1, GFI1, INO80D, ARHGAP11A, XPO1, FCHSD2, IRAK3, RPH3AL, PIWIL4, RRM2B, NBPF14, MAP4K4, PLPPR3, ZCCHC7, H3C3, MSL2, ZMYND11, CCT8, RREB1, CSMD3, SLC22A15, CACNA1C, PTK2, F3, LGR4, H3C2, MEIS1, GOLGA8B, PITX1, BAZ1A, RASSF1, BAZ2B, GRB2, ZCCHC2, XBP1, CCR2, PARP8, SNX5, H4C15, H1-2, GNAQ, ZNF717, ADAM10, HMX2, GOLPH3, NCOR1, EYS, ARID1B, H2AC16, LRRC8D, SENP6, ANP32B, EPHB1, RASAL2, CDKN2C, SMC4, SRGN, BTRC, RAB18, CLTCL1, ANP32E, ELF1, RAB27A, GANC, DNAAF9, EDEM1, H4C4, CELF2, CSNK1A1, PPP1R27, H4C11, PDE7A, WEE1, MYBPH, EGLN1, HNRNPLL, ESRRG, MEF2D, UHRF2, PTEN, ARHGAP11B, H4C2, DENND1B, PPP1R10, TRA2B, LMO2, CDK13, AHRR, EMB, CCPG1, RFX8, NINJ2, NIPBL, FOXP1, RUNX1, FAM78A, ITGAL, PTGER4, SRGAP2B, FBXO11, CCR1, RCSD1, HSH2D, PHLPP1, ZC3H4, BCL2L10, ZFR, RANBP9, NRROS, KCNN2, MYC, SFMBT2, ACSL1, VPS13B, GAB2, CDC27, RCAN1, BABAM2, WNK1, SMYD3, CPEB2, RUBCNL, NOCT, PHIP, HMGB1, H2BC12, PLAC8, ST3GAL3, MRPL33, IRX3, MACROH2A1, ZEB2, TASL, H2BC17, PXDNL, MAP3K1, AKT3, CHSY1, LRP8, SATB1, HNRNPF, IL1RAP, LRRC8C, CITED2, UGCG, MYO10, PHF10, ACP3, CHD9, ANP32A, BAHCC1, FNDC3B, HMX3, SLC38A10, CDC42EP3, FOXP2, TAF1D, KCNE5, H1-5, JUND, PPP1R9B, DUSP6, TBC1D5, H2AC15, IGF2BP2, ATP8B4, AFF1, TPD52, PXK, SLC38A6, CNTN4, CDK6
Column: oc0c01550_si_009.xlsx-Table_S8_ENL_MACS_Peaks-OVERLAP_GENES
Caption: oc0c01550_si_009.xlsx

Genes (358): PABPC5, PPP1R9B, PARP8, LYST, CDKN2A, MEF2D, DGCR6L, TRA2B, NRIP1, PTBP3, ANP32E, IGF2BP2, SEC22B, ABHD15, CBLB, SEPHS2, ARHGAP11B, LRR1, PHLPP1, ATP23, CITED2, MS4A6A, H2BC17, ZNF521, ZFR, ETV6, GLUL, CGAS, CD180, APOLD1, UNC5C, KCNE5, INO80D, KMT2E, AKT3, WBP4, H2AC11, ZNF74, GP2, SMC4, PPP1R10, CCT8, NRARP, ZEB2, CNTN4, NIPBL, H3C7, STARD13, FBXO11, H3C10, PLAC9, RUBCNL, SLA, AAMDC, MBNL1, MACROH2A1, ATP11B, MAP4K4, ARID1B, PXK, HOXA11, SNX5, H3C8, KLHL25, MTCL1, ESRRG, NOCT, H4C9, PTGER4, ADGRB3, IRX3, LMO2, FCGR1A, FGL2, HNRNPLL, SRGN, DENND1B, PBX3, DOCK8, LRRC8D, PTMA, LAIR1, ERLIN1, RAB18, CACNA1C, ANKRD28, TAF1D, MLLT1, EDEM2, HIPK3, TCF12, ANP32A, SFMBT2, ARLN, LGR4, SETD1B, H3C15, BAZ1A, ITGAL, ZNF703, KCNN2, TPD52, PPP1R27, HELB, NBPF14, H2BC14, EGLN1, H4C2, CLVS1, FNDC3B, TYMP, RASSF1, IRAK3, ZCCHC2, GFI1, VPS13B, H1-2, BAZ2B, HMX2, H2BC18, ZNF92, ASF1A, SLC38A10, HSH2D, CHRFAM7A, NEMP2, H2AC16, PXDNL, CHSY1, ARID1A, SLTM, NFE2L2, AMD1, FAM120B, ARID2, NBPF10, H2AC15, GRAP, FRG1, EYS, H2AC13, RCSD1, H4C12, ZC3H4, CCDC85A, SENP6, COXFA4, MEIS1, GAB3, RAB27A, FAM120A, SCARA5, AHI1, DCAF5, CDC42EP3, SAMD12, H1-5, F3, MRPL33, PHF10, ZBTB33, SLC44A1, PTEN, NAALADL2, ESYT2, FLT3, PLAC8, SGSM3, CSNK1A1, SHOX2, HNRNPU, CROCC, IRF2BP2, ELF1, LRP8, JMJD1C, RFX8, RCAN1, REEP3, PTK2, C6orf120, IL1RAP, SLC22A15, SCAF11, HNRNPF, RFC3, KCMF1, GSDMC, PPIAL4F, CCR2, SLC6A3, EPN2, GAB2, FCHSD2, AFF1, FUT4, ANO6, RRM2B, PDE3B, PPIAL4G, CSMD3, INHBA, HMGB1, ATP8B4, ZC3HAV1, ADAM10, USP18, BCL2L10, TEAD1, ARHGAP11A, SMYD3, SATB2, RUMY2, HJV, JUND, NUCB2, H4C15, DYRK1A, PHIP, GPR26, ACTN2, RUNX2, GOLGA8B, RBM19, HMX3, CDKN2C, FOXR2, ZNF804A, MYRIP, SPRING1, UBTF, GTF2A1, PDE7A, SULF1, PDE4DIP, HSPD1, RETREG1, MSL2, MPO, HECW1, ARHGEF6, CDK13, H3C2, MYBPH, TBC1D5, RPH3AL, ARTN, NIPA1, ZFP36L2, PCMTD1, NINJ2, LUZP2, DUSP6, TMSB4X, H2BC12, GANC, BCL2, PIM1, EVI2B, GRAMD2B, NUDT4B, CCR1, ANP32B, SATB1, MYB, TPTE, EPHB1, CHD2, FOXP1, ZNF217, MAP3K1, NCOR1, BTRC, WEE1, TASL, CDK6, GNAQ, TARP, LAMP5, NUP210, BTBD3, UHRF2, PHF8, SMIM3, CNIH4, IKZF1, FOXP2, BBX, CLTCL1, WDR74, H2AC6, XPO1, HNRNPA2B1, PPIAL4C, CISH, NRROS, EDEM1, CELF2, FAM78A, PIWIL4, IRF8, WNK1, RUMY1, H1-4, RUNX1, RANBP9, FRG2C, DRC8, ACP3, TOP2B, PLPPR3, PITX1, HSPA8, KLF4, GLRA2, MYC, TFDP2, DNAAF9, CHD9, ACER2, SLC38A6, ZCCHC7, UGCG, LAT2, CDC27, TASP1, NAA11, CHST11, ACSL1, H3C4, PRTN3, DENND4A, GRB2, AZU1, ZMYND11, XBP1, CSMD1, H4C4, MEF2C, H2BC21, ATP10A, EVI2A, EMB, GOLPH3, RREB1, BAHCC1, PPIAL4E, FAM20C, MED13L, H4C11, H3C3, SRGAP2B, UCN3, LRRC8C, RCC1, CPEB2, CCPG1, NSMAF
Column: oc0c01550_si_009.xlsx-Table_S8_ENL_MACS_Peaks-CLOSEST_GENE
Caption: oc0c01550_si_009.xlsx

Genes (274): TPTE, HECW1, DUSP6, EYS, LMO2, SENP6, ZC3HAV1, FUT4, RUMY2, SMYD3, TARP, SLC44A1, LAIR1, ASF1A, CBLB, NUCB2, ZFP36L2, EVI2B, DYRK1A, ZMYND11, RBM19, EDEM1, FOXR2, PTK2, AAMDC, PABPC5, CCDC85A, ACP3, UHRF2, H2AC15, ARID2, WEE1, EPHB1, MEIS1, WNK1, SMIM3, MED13L, ARHGEF6, H3C7, IRAK3, HNRNPLL, CISH, PIM1, FNDC3B, DENND4A, ZFR, PPP1R27, GRAMD2B, ZCCHC2, PHF10, TRA2B, FBXO11, CCPG1, MEF2D, FOXP2, TOP2B, CDK6, PLAC8, HMGB1, PITX1, RUMY1, IRF8, ARHGAP11A, RAB18, ZEB2, ZBTB33, EMB, ZNF804A, SETD1B, XPO1, ANKRD28, MAP3K1, GP2, RETREG1, KCNE5, JMJD1C, AMD1, RUNX2, ZNF74, RREB1, IKZF1, GAB2, CDKN2A, SATB2, GPR26, HNRNPU, GLRA2, ANP32B, H1-5, ZCCHC7, IRF2BP2, ARID1B, DCAF5, ADGRB3, MYRIP, H2BC5, MYB, TCF12, NIPA1, DENND1B, SLTM, TYMP, KCNN2, NEMP2, PARP8, FAM120A, ZMYND10, IL1RAP, CNTN4, AHI1, H4C9, PTEN, BTRC, UNC5C, MACROH2A1, MYC, H3C13, NUDT4B, H2BC18, AFF1, ATP23, ITGAL, ACER2, CELF2, SRGAP2B, PDE7A, HSPA8, XBP1, NRIP1, PTBP3, CITED2, ANO6, RAB27A, CCR1, PPIAL4F, CDKN2C, CLVS1, HMX3, PHF8, SLC22A15, FRG1, MAP4K4, GSDMC, ERLIN1, ELF1, BAZ2B, CCR2, EGLN1, BAZ1A, NAA11, RUBCNL, HELB, SFMBT2, NOCT, AKT3, CCT8, TRMT5, INO80D, MRPS18B, TMSB4X, NSMAF, NBPF14, FABP2, UCN3, ETV6, FCGR1A, ARID1A, DRC8, SULF1, LRRC8D, HSPD1, ARHGAP11B, TASL, FAM20C, NAALADL2, TPD52, CD180, TASP1, BCL2, STARD13, HNRNPA2B1, PPIAL4C, MS4A6A, NBPF10, APOLD1, PTMA, IGF2BP2, IRX3, ANP32E, LUZP2, NFE2L2, LYST, INHBA, TEAD1, PDE4DIP, SEC22B, CPEB2, LAMP5, COXFA4, PCMTD1, HIPK3, RANBP9, ZNF92, PBX3, ARTN, RUNX1, BAHCC1, LGR4, FCHSD2, SGSM3, UGCG, SRGN, PXDNL, ABHD15, PTGER4, MRPL33, CHI3L1, SPRING1, BCL2L10, SHOX2, NCOR1, CHD9, SCAF11, CSMD1, H4C2, LRRC8C, PHIP, CHST11, ATP11B, ZNF217, NRROS, ZNF521, GLUL, TBC1D5, GOLPH3, KLLN, FAM78A, GTF2A1, MEF2C, BTBD3, PPIAL4E, MGAT2, HNRNPF, CHSY1, FGL2, F3, VPS13B, BBX, AZU1, ZNF703, MBNL1, ATP8B4, USP18, SATB1, RFC3, MSL2, PDE3B, ANP32A, HJV, NIPBL, TMEM87A, H3C10, KLHL25, CDC42EP3, CSMD3, REEP3, SAMD12, KLF4, ADAM10, PHLPP1, GNAQ, ESRRG, CDK13, GFI1
Column: oc0c01550_si_009.xlsx-Table_S8_ENL_MACS_Peaks-TOP_GENE
Caption: oc0c01550_si_009.xlsx

Genes (359): CASK, PIP4K2B, HIPK2, CAMK1, MAP2K4, MAST1, TNK2, ERBB3, CDK11A, PKN1, AAK1, PRKG1, MINK1, PI4KB, EPHB6, BTK, DCLK1, STK11, CLK4, NEK7, PDGFRA, NIM1K, PRKG2, STK38L, MARK1, CAMKK1, CAMK2B, CAMK1D, STK32B, PRKX, AURKB, CHEK2, ROS1, AXL, ITK, FGFR1, CAMKK2, CDK14, SGK1, TEC, WEE1, MAPK8, NEK5, NTRK1, ULK2, SRPK1, PIK3CG, CSF1R, MAP3K11, PRKD2, MAP3K3, TYRO3, SIK3, BMX, SBK1, STK25, PIP5K1A, NEK1, EPHB2, CDK9, ACVR1, NTRK3, CDC42BPA, MAP3K6, CDKL1, AKT3, NEK11, CAMK2D, PLK1, LIMK1, KDR, TIE1, STK17B, GRK7, PDPK1, HCK, MAPK9, MAP3K20, MUSK, PIKFYVE, AKT2, NEK4, ALK, PRKCQ, PIM2, PIP5K1C, STK39, PHKG2, LCK, MAPK10, TBK1, CHEK1, PRKCE, EPHB1, MAP3K1, ROCK1, MYLK4, TRPM6, MAK, CAMK2A, BMPR2, RIOK3, EPHA5, STK36, CSNK2A1, DYRK1A, NLK, MAPK1, PRKD1, BUB1, OSR1, CDK7, VRK2, RIOK1, FLT1, COQ8B, NTRK2, DAPK3, FLT4, BMP2K, PIK3CA, BRSK2, IRAK1, TSSK3, TAOK1, ACVRL1, STK10, PAK3, CDK18, TLK2, TNNI3K, CDK2, DYRK1B, MAP3K10, EPHA1, LYN, MAP4K3, MAPKAPK2, DMPK, ERBB2, PLK2, CDKL5, HIPK1, PLK4, MET, NEK2, CSNK1A1, STK24, PIM3, STK33, TEK, CSNK1D, CLK3, STK32C, PRKCD, MST1, PAK6, PAK1, MAPK15, RIOK2, EPHA6, MTOR, PRKCH, HASPIN, BRSK1, ULK3, MARK4, SRPK2, MYLK, FES, PHKG1, FGFR3, PIK3C2B, FRK, GRK4, CSNK1G1, PIM1, NEK9, CLK2, SGK3, STK17A, EPHB4, WNK3, CHUK, PIK3C3, CDK3, TGFBR2, PKN2, MAP3K15, EGFR, PLK3, CDK11B, HIPK3, STK26, ACVR2A, ROCK2, CDK5, MATK, ACVR1B, WNK4, MAP4K4, AURKA, CSNK1G2, PIP4K2C, MAP3K2, SRC, TNK1, CDKL2, ZAP70, LTK, IRAK4, SRMS, DDR1, TLK1, PRKCI, EIF2AK2, MERTK, NUAK1, AURKC, AKT1, FGR, LRRK2, CAMK2G, CILK1, RAF1, KIT, EPHB3, TNIK, CDK8, PTK6, SGK2, MAP4K1, PAK5, EPHA8, CDK15, WNK2, FGFR4, TGFBR1, NEK10, RIPK4, SNRK, MYLK2, CDK13, CDC42BPB, NUAK2, BRAF, TESK1, PTK2B, MAP2K3, FLT3, DAPK1, NEK3, MAPK3, CDK4, LIMK2, CSNK1E, COQ8A, GSK3B, WNK1, IKBKE, SLK, CIT, SRPK3, TSSK1B, MYO3A, MYO3B, PAK2, INSRR, GRK2, TTK, CSNK2A2, GSK3A, DCLK3, STK16, MELK, INSR, DAPK2, PAK4, RET, MAP3K4, HIPK4, IRAK3, ACVR2B, MST1R, CSNK1A1L, HUNK, PTK2, PIK3CB, STK3, ERBB4, PRKD3, RIPK1, MAP3K19, FYN, STK32A, MAP2K5, CSNK1G3, TAOK2, ERN1, GRK1, MAP2K7, TAOK3, MAP2K1, MAP3K9, CAMK1G, MAP2K6, PDGFRB, EIF2AK1, EPHA2, MKNK1, DYRK2, EPHA4, BMPR1B, MAPK7, GRK3, EPHA7, BMPR1A, BLK, RPS6KB1, GAK, NEK6, PKMYT1, CDK17, WEE2, CDKL3, DDR2, MAP3K5, RIPK2, CSK, IKBKB, DSTYK, CDK16, TXK, MAP3K13, PIK3CD, DCLK2, FER, MAPKAPK5, MKNK2, LATS2, SIK2, CAMK4, IGF1R, ULK1, MAP4K2, MAP2K2, MAP4K5, LATS1, CDC42BPG, MARK3, CLK1, ABL2, ANKK1, EPHA3, FGFR2, MARK2, STK35, SYK, PIK3C2G
Column: oc0c01550_si_008.xlsx-Table_S7_KINOMEscan-DiscoveRx_Gene_Symbol
Caption: oc0c01550_si_008.xlsx

Genes (389): CDK13, RIPK1, FLT4, MARK1, IRAK3, MINK1, EPHB4, STK17B, AKT2, HIPK3, LATS1, LATS2, AXL, MYLK3, RET, PIM3, MAPK13, NEK4, HIPK4, CSNK1G2, RPS6KB1, COQ8B, CAMK1, PIK3C2G, CDK8, CDKL1, BRAF, CDK7, LCK, PIP5K1C, MAP2K1, CSNK1A1, MAPK14, MELK, SRPK3, CAMKK2, CDK15, CDK9, EPHA8, TRPM6, PRKACB, GRK4, ALK, GRK1, TSSK3, MYLK4, FLT1, STK39, PLK1, CDKL5, LRRK2, SRMS, PIP4K2B, TNK2, DYRK1A, STK3, STK32B, CAMK1G, BRSK1, MKNK2, MAP2K3, NEK9, PRKAA2, DDR2, YES1, MARK3, CDK11B, NLK, MAP2K2, CAMKK1, ACVR2B, PLK3, HASPIN, ULK2, RAF1, PRKCH, RIPK2, PRKD1, SRC, HCK, BTK, MAP2K4, TYRO3, PRKG1, EPHA1, PRKACA, MAP4K1, MST1R, PIK3C2B, CLK2, PIK3C3, AAK1, DCLK3, BMX, RPS6KA4, TEC, PRKD3, PDGFRA, STK38, PDPK1, TIE1, PTK2B, RIOK3, MTOR, SGK2, TAOK2, DAPK1, MAP3K12, CHEK1, FER, LTK, ACVR2A, PTK6, FGR, CDK14, CDC42BPG, NEK6, NUAK1, LIMK2, RIPK4, PIM1, GRK7, GRK3, MAP4K2, PTK2, STK26, PIP5K1A, MAP3K3, EPHA5, EIF2AK1, CILK1, CSF1R, HIPK2, MAP3K6, DYRK2, RPS6KA1, EPHA6, NUAK2, TAOK1, WNK4, PRKCD, TBK1, STK11, MAP3K7, RPS6KA6, STK35, JAK1, CAMK2B, CSNK1G3, BLK, CSNK1A1L, PLK2, PIK3CG, MAP3K1, MAPK9, SRPK1, ROCK1, INSR, CAMK2A, MAP3K14, DCLK2, DCLK1, PKMYT1, GSK3B, CSNK2A2, CDC42BPA, STK4, CDK4, PIK3CD, PAK3, TNIK, MAP3K9, ACVR1, PIK3CA, MAPK6, MAP3K20, RPS6KA3, GRK2, COQ8A, MAPK12, NTRK2, PKN2, IRAK4, MAPK15, MAP3K10, CAMK4, SYK, STK17A, STK24, FGFR4, TEK, DAPK3, MYO3B, PAK6, MAP3K15, PIM2, MAK, AKT1, MAP4K3, NTRK3, CDC42BPB, SBK1, NEK10, FYN, ERBB2, DSTYK, STK33, PHKG1, FRK, TLK1, INSRR, HIPK1, STK38L, EGFR, CSNK1G1, SGK1, CDK11A, MAP3K13, MAPK11, PRKCE, MAP4K4, MARK2, FGFR2, STK16, CDK16, CLK3, NEK3, TYK2, HUNK, FGFR1, CDK3, AURKB, PRKX, WNK2, LYN, CAMK2D, STK36, MAP3K4, SIK1, ANKK1, MERTK, CDKL2, NEK2, WEE1, CDK2, EPHA7, TNNI3K, TSSK1B, MKNK1, MAP4K5, CLK4, SGK3, CSNK2A1, CSNK1E, WNK3, PRKCQ, BRSK2, PKN1, PI4KB, STK25, RPS6KA2, ABL1, CASK, PRKCI, IRAK1, MAPKAPK2, WEE2, KDR, MYLK, EIF2AK4, EPHB6, BUB1, SNRK, NTRK1, TLK2, MAPK7, ERBB3, MAPK1, MAP2K7, TNK1, ACVR1B, ROS1, ERBB4, EPHA4, CHUK, MET, CLK1, MATK, ROCK2, CDKL3, BMPR1A, JAK3, EPHA2, MAPKAPK5, MAP3K5, PRKG2, CDK18, MAP3K19, RIOK1, SRPK2, IKBKE, RIOK2, CDK19, CDK17, ULK3, TESK1, CSK, JAK2, ITK, FES, PLK4, DYRK1B, PIK3CB, SIK2, BMPR1B, NEK5, CIT, STK10, PAK4, MAP2K6, AURKA, TTK, STK32C, CAMK2G, CDK5, BMP2K, VRK2, ABL2, SLK, BMPR2, TXK, PDGFRB, CAMK1D, GSK3A, NEK7, EPHB3, MAPK10, ERN1, TGFBR2, ACVRL1, CHEK2, DAPK2, AURKC, MARK4, PRP4K, TGFBR1, PIKFYVE, PAK1, DDR1, PNCK, PHKG2, MAPK4, DMPK, IKBKB, PAK2, MAP3K11, PRKAA1, MYLK2, ULK1, EPHA3, MAPK3, GAK, MYO3A, MAPK8, FGFR3, LIMK1, AKT3, EPHB2, FLT3, MAP3K2, TAOK3, IGF1R, ZAP70, MUSK, STK32A, KIT, MAP2K5, NEK11, MAST1, EPHB1, PIP4K2C, RPS6KA5, CSNK1D, PAK5, OXSR1, PRKD2, WNK1, EIF2AK2, NEK1
Column: oc0c01550_si_008.xlsx-Table_S7_KINOMEscan-Entrez_Gene_Symbol
Caption: oc0c01550_si_008.xlsx

Paper: PMC8161486
